Paper: PMC12505730 (part 2 of 3)
Source: Rummagene, which extracts columns of genes from supplementary tables. Genes are given as human symbols even where the study used another organism, and not in the table's order.

Column: 13567_2025_1618_MOESM4_ESM.xlsx-Down-Unnamed_1
Genes (2187): A4GALT, AACS, AADAT, AAMDC, AASDHPPT, AASS, ABCB1, ABCB10, ABCB6, ABCB9, ABCC8, ABCC9, ABCD4, ABCG2, ABHD11, ABHD14B, ABHD3, ABL2, ABLIM1, ABLIM3, ACAA2, ACAD11, ACAD8, ACAD9, ACADL, ACADS, ACADSB, ACAT1, ACER2, ACKR3, ACMSD, ACO2, ACOT11, ACOT13, ACOX2, ACOX3, ACSBG1, ACSS3, ACTC1, ACTG2, ACTN2, ACVR2B, ACVRL1, ACYP2, ADA, ADAM19, ADAMTS1, ADAMTS12, ADAMTS17, ADAMTS19, ADAMTS3, ADAMTS7, ADAMTS8, ADAMTS9, ADAMTSL1, ADAMTSL5, ADAT1, ADCY3, ADCY6, ADCY8, ADCYAP1R1, ADD2, ADGRA1, ADGRA2, ADGRB1, ADGRD1, ADGRF5, ADGRL2, ADGRL3, ADI1, ADIPOQ, ADORA1, ADRA1D, ADRB1, ADSS1, AFAP1L1, AFDN, AFF3, AFG1L, AGBL1, AGBL5, AGK, AGL, AGMO, AGRN, AGTPBP1, AGTR2, AHDC1, AIFM1, AIFM3, AIMP2, AK1, AK3, AKAP12, AKAP19, AKAP6, AKAP7, AKR1B1, AKT3, AKTIP, ALAD, ALAS1, ALDH1A2, ALDH1L2, ALDH4A1, ALDH5A1, ALDH6A1, ALDH7A1, ALG14, ALPK2, ALPK3, ALPL, AMACR, AMD1, AMER1, AMER3, AMIGO2, AMOTL1, AMOTL2, AMPD3, AMY1A, ANGPT2, ANGPT4, ANGPTL2, ANK1, ANK2, ANK3, ANKEF1, ANKH, ANKRD50, ANKRD9, ANKS1B, ANKS6, ANO1, ANO6, ANOS1, ANTKMT, ANTXR1, AOX1, AP3S2, APBA2, APCDD1, APCDD1L, APLN, APLNR, APOBEC2, APOLD1, APOO, APOOL, AQP9, AR, ARAP3, ARFGEF3, ARHGAP21, ARHGAP39, ARHGAP40, ARHGAP8, ARHGEF10, ARHGEF12, ARHGEF16, ARHGEF17, ARHGEF26, ARHGEF7, ARHGEF9, ARL5B, ARMC7, ARPP21, ARSJ, ART4, ARVCF, ASAP2, ASAP3, ASB10, ASB12, ASB15, ASB16, ASB18, ASB2, ASIC1, ASPN, ASTN2, ASXL3, ATCAY, ATG10, ATOH8, ATP1A1, ATP1B4, ATP2A2, ATP5F1B, ATP5F1C, ATP5F1D, ATP5MC1, ATP5MC3, ATP5ME, ATP5MF, ATP5MJ, ATP5MK, ATP5PB, ATP5PD, ATP5PF, ATP5PO, ATP8B1, ATPAF1, AUH, B3GAT1, B4GALNT3, B4GALT2, BAMBI, BBOF1, BBOX1, BCAN, BCAR1, BCAS1, BCHE, BCKDHB, BCL11A, BCL2L13, BCL9, BDH2, BDKRB2, BEND4, BEND5, BEST3, BGLAP, BICD1, BIN1, BMI1, BMP10, BMP4, BMP5, BMP6, BMP7, BMPR1A, BMPR1B, BNIP3, BOC, BOLA1, BPHL, BRPF3, BSG, BTBD3, BTC, C10orf71, C11orf87, C1QL2, C1QTNF2, C1QTNF4, C1QTNF5, C1QTNF6, C1orf115, C1orf198, C1orf21, C3orf18, C7, C7orf25, CA13, CA2, CA4, CA8, CA9, CABP1, CACHD1, CACNA1C, CACNA1G, CACNA2D1, CACNA2D2, CACNB2, CACNB3, CACNB4, CACYBP, CADPS2, CALD1, CALHM4, CALHM5, CALML4, CAMK1, CAMK1G, CAMK2A, CAMK4, CAMKK1, CAP2, CAPN5, CAPRIN2, CASKIN2, CASQ2, CASTOR1, CASTOR2, CAT, CAV1, CAV2, CAV3, CAVIN1, CAVIN2, CBX2, CC2D2A, CCBE1, CCDC102B, CCDC112, CCDC141, CCDC25, CCDC3, CCDC80, CCDC85A, CCDC90B, CCDC92, CCM2L, CCND1, CCNI, CD24, CD248, CD34, CD36, CD9, CDC42EP1, CDC42EP3, CDH10, CDH13, CDH15, CDH19, CDH2, CDH20, CDH5, CDH6, CDH8, CDIP1, CDK18, CDK19, CDK2AP1, CDO1, CDON, CELA2A, CELF5, CEP44, CEP85, CERCAM, CFAP36, CFAP70, CFAP99, CFD, CFL2, CFTR, CGNL1, CHCHD10, CHCHD3, CHMP4C, CHN1, CHRDL1, CHRM2, CHRNA4, CHST12, CHURC1, CIAO3, CILP, CISD1, CITED2, CKB, CKMT2, CLASP1, CLCN2, CLEC3A, CLEC3B, CLGN, CLIC4, CLIP4, CLN6, CLPX, CLSTN1, CLUH, CLYBL, CMC2, CMTM7, CMTM8, CNDP1, CNKSR1, CNKSR2, CNMD, CNNM1, CNR1, CNTN2, CNTN4, CNTNAP1, CNTNAP5, COA5, COA6, COBL, COBLL1, COL14A1, COL20A1, COL22A1, COL26A1, COL28A1, COL4A1, COL8A1, COLEC10, COLEC11, COLGALT2, COQ10A, COQ10B, COQ3, COQ5, COQ6, COQ7, COQ8A, COQ9, CORIN, CORO2B, CORO6, COX11, COX16, COX20, COX4I1, COX5A, COX5B, COX6A1, COX6C, COX7B, COX7C, COXFA4, CPAMD8, CPE, CPEB3, CPED1, CPLX2, CPN1, CPPED1, CPQ, CPT2, CPXM1, CRACR2B, CRAT, CREBL2, CRELD1, CRHBP, CRIM1, CRIP2, CRISPLD1, CRPPA, CRTAP, CRYAB, CRYM, CRYZ, CS, CSAD, CSMD1, CSRP2, CSRP3, CST3, CTBP2, CTH, CTNNA2, CTNNA3, CTNNAL1, CTNNB1, CTNNBIP1, CTRB2, CTSO, CTTNBP2, CTTNBP2NL, CTXN2, CUEDC1, CUL4A, CUX2, CXADR, CXXC5, CYCS, CYP2D6, CYP4A22, CYTH3, CYYR1, CZIB, D2HGDH, DAAM1, DAAM2, DAB1, DAB2IP, DACH1, DACH2, DACT2, DAO, DAPK2, DBN1, DBT, DCBLD1, DCLK2, DCN, DCTN3, DCUN1D2, DCX, DDO, DDTL, DECR1, DENND2A, DENND2B, DENND5B, DENND6B, DEPDC7, DEPTOR, DERA, DEXI, DGKG, DGLUCY, DHCR24, DHRS11, DHRS4, DHRS7C, DHRS9, DHTKD1, DIABLO, DIP2C, DIPK1B, DIPK2A, DIPK2B, DIXDC1, DKK3, DLAT, DLC1, DLD, DLK1, DLL4, DLST, DMAC2L, DMC1, DMD, DMGDH, DMRTB1, DMTN, DNAAF4, DNAAF9, DNAH1, DNAJB5, DNAJB6, DNAJC15, DNAJC28, DNAJC6, DNER, DNM3, DNMT3B, DOCK1, DOCK9, DOK7, DPF3, DPT, DPYSL2, DPYSL4, DRC11, DRC5, DRC8, DRD1, DSG2, DSG4, DSP, DST, DTD2, DTNA, DUSP1, DUSP14, DUSP26, DUSP28, DUSP8, DYNLL2, DYNLT3, DYRK2, DYRK3, DYSF, DZIP1, DZIP1L, EBF1, EBF2, EBF3, ECH1, ECHDC1, ECHDC3, ECI1, ECI2, ECM2, ECRG4, EDA, EDAR, EDN1, EDNRA, EDNRB, EEF1A2, EEF1D, EFCAB14, EFCAB5, EFEMP1, EFHC1, EFNA5, EFNB1, EFNB2, EGFL7, EGFLAM, EGFR, EGR1, EHD2, EHHADH, EIF4EBP2, ELAVL4, ELMOD1, ELMOD2, ELN, ELOVL7, EMC2, EMID1, EMILIN3, EML1, EML5, EML6, EMP2, ENC1, ENG, ENOX1, ENPP4, ENSA, ENTPD2, ENTREP1, ENTREP2, EOGT, EPAS1, EPB41L1, EPB41L3, EPDR1, EPHA5, EPHA7, EPHA8, EPHB1, EPHB2, EPHB3, EPHX2, EPM2A, EPN3, EPYC, ERBB2, ERBB3, ERBB4, ERCC5, ERG, ESM1, ESR1, ESRRB, ESRRG, ESYT3, ETFA, ETFDH, ETFRF1, ETNPPL, ETV1, EVA1B, EVC, EVC2, EXOC3L1, EXOC6B, EXTL2, EYA1, EYA2, F2R, F2RL2, F3, FABP1, FABP3, FABP5, FAIM2, FAM110B, FAM110D, FAM135A, FAM162A, FAM174A, FAM177A1, FAM180B, FAM181B, FAM185A, FAM204A, FAM20B, FAM217B, FARS2, FAT1, FAT3, FBF1, FBLIM1, FBLN5, FBLN7, FBN1, FBN3, FBP2, FBXL2, FBXL22, FBXL7, FBXO15, FBXO3, FBXO31, FBXO40, FBXO8, FDX1, FERMT2, FEZ1, FGD5, FGD6, FGF1, FGF14, FGF18, FGFR2, FGFR3, FGGY, FGL1, FH, FHL1, FHL2, FHL3, FHOD3, FIBIN, FIGN, FIGNL2, FILIP1, FITM2, FKBP1B, FKBP3, FKBP9, FMC1, FMNL3, FMO3, FMOD, FN3K, FNDC1, FNIP2, FOLH1, FOS, FOXI2, FOXO6, FOXP2, FREM1, FREM2, FRMD3, FRMD4B, FRMD5, FRRS1, FRRS1L, FRY, FRZB, FSCN1, FSHR, FST, FSTL4, FXR1, FXYD2, FXYD6, FZD2, FZD4, FZD6, FZD7, FZD9, G6PC1, GAB1, GABRE, GABRG1, GABRG3, GADD45A, GADD45G, GADL1, GALNT13, GALNT16, GALNT18, GALR3, GARRE1, GAS6, GATA2, GATA4, GATA5, GATD3, GBE1, GCAT, GCDH, GCSH, GDAP1L1, GDF11, GDF6, GDPD5, GEM, GFI1B, GFM1, GFRA2, GFRA4, GGT7, GHITM, GHR, GJA1, GJA4, GJA5, GJA8, GJB6, GJC2, GJC3, GJD2, GKAP1, GLDC, GLI2, GLRB, GLRX5, GLUL, GMPR2, GNAL, GNAO1, GNAT3, GNB1L, GOLGA4, GOT1, GOT2, GP9, GPAM, GPAT2, GPC1, GPC4, GPD1, GPD1L, GPHN, GPR156, GPR162, GPR50, GPX3, GPX7, GRAMD1C, GRAMD2B, GRAMD4, GREM1, GRHPR, GRIA3, GRID1, GRIK1, GRIK4, GRIN3B, GRIP2, GRK5, GRPEL1, GRSF1, GRTP1, GSN, GSTK1, GSTM2, GSTM3, GSTT1, GTF2IRD1, GUCY1A1, GUCY1A2, GUCY1B1, GULP1, GXYLT2, GYG2, GYPC, H2AJ, HACD1, HACL1, HADH, HADHB, HAGH, HAND1, HAND2, HAPLN3, HBA1, HCCS, HCN2, HDAC11, HDDC2, HDHD2, HECTD2, HECW1, HECW2, HEG1, HEMK1, HES1, HES4, HEY2, HEYL, HHAT, HHATL, HHIP, HHLA2, HIBADH, HIBCH, HIC1, HIGD1C, HINT2, HINT3, HK3, HLF, HLX, HMCN1, HMGCLL1, HMGCS1, HMOX2, HNMT, HOMER2, HOXA2, HOXB2, HOXB4, HOXB5, HOXD13, HOXD8, HPSE2, HS3ST1, HS3ST3A1, HSBP1, HSD17B10, HSD17B4, HSDL2, HSPA12A, HSPB1, HSPB2, HSPB3, HSPB7, HSPB8, HUNK, HYAL1, HYAL2, HYPK, ID1, ID2, ID3, ID4, IDH2, IDH3A, IDH3B, IDNK, IFI27L2, IFT25, IGDCC4, IGF1, IGF2, IGFBP5, IGFBP7, IGSF21, IGSF5, IGSF9B, IL11RA, IL17D, IL1RAPL2, IL33R, ILDR2, IMMP1L, IMMP2L, IMMT, INHA, INKA2, INPP5A, INSYN2B, IP6K3, IQCK, IQUB, IRAG1, IRAK1BP1, IRX1, IRX3, IRX4, IRX5, ISCA1, ISCA2, ISCU, ISOC2, ITGA11, ITGA2B, ITGA7, ITGA9, ITGB1BP2, ITGB6, ITIH5, ITM2B, IVD, JAG1, JAG2, JAM2, JAM3, JCAD, JPH1, JUP, KALRN, KANK1, KANK3, KANK4, KAZALD1, KBTBD11, KBTBD12, KBTBD13, KCNA2, KCNA5, KCNAB1, KCNC4, KCND3, KCNE4, KCNF1, KCNH6, KCNIP4, KCNJ11, KCNJ15, KCNJ2, KCNJ3, KCNJ8, KCNN1, KCNN2, KCNQ1, KCNT2, KCNV1, KCTD15, KCTD18, KDR, KGD4, KIAA0232, KIAA0513, KIAA1549L, KIF13A, KIF1B, KIF21A, KIF26A, KIFAP3, KIFC3, KIRREL3, KIT, KITLG, KL, KLF15, KLF2, KLF3, KLF9, KLHDC2, KLHDC3, KLHDC7A, KLHL23, KLHL24, KLHL25, KLHL3, KLHL30, KLHL31, KLHL32, KLHL34, KLHL35, KLHL38, KLHL4, KLHL41, KLHL7, KYAT3, L2HGDH, LACTB2, LAMA4, LAMB1, LAMB3, LAMB4, LAMC1, LANCL3, LAPTM4B, LARGE1, LARP4B, LARP6, LCMT1, LDB2, LDB3, LDHB, LDLRAD3, LGALSL, LGI1, LGI2, LGR4, LGR5, LHFPL6, LHX6, LIAS, LIN7A, LINGO3, LMCD1, LMO4, LMO7, LMOD2, LPAR1, LPAR4, LPL, LRATD1, LRFN2, LRFN5, LRIG3, LRP1B, LRRC10, LRRC14B, LRRC17, LRRC2, LRRC20, LRRC38, LRRC39, LRRC49, LRRC58, LRRC73, LRRC74B, LRRC75A, LRRC8C, LRRFIP2, LRRTM2, LRRTM4, LSMEM1, LTBP1, LTBP2, LUM, LURAP1L, LYPD1, LYPD6, LYPD6B, LYPLA1, LYRM2, LYRM4, LYRM7, LYVE1, LZTFL1, LZTS1, MAB21L1, MACIR, MAF1, MAGI1, MALL, MALSU1, MAMDC2, MAOA, MAP1LC3A, MAP1LC3B, MAP1LC3C, MAP3K15, MAP3K4, MAPDA, MAPK8, MAPKAPK3, MAPKBP1, MARCHF3, MARVELD2, MASP1, MAST4, MATCAP2, MATN2, MAVS, MB, MB21D2, MBLAC1, MBLAC2, MBNL2, MBOAT2, MBTPS2, MCAM, MCCC1, MCCC2, MCEE, MCF2, MCF2L, MCFD2, MCRIP2, MDH1, MDH2, ME3, MECOM, MEF2C, MEGF10, MEIS1, MEIS2, MEMO1, MEOX2, METAP1D, METRN, METTL27, METTL9, MEX3A, MEX3B, MFAP5, MFGE8, MFN1, MFN2, MFSD2B, MGARP, MGMT, MGST3, MICAL3, MICOS10, MICOS13, MICU3, MID1, MID2, MIEF2, MIGA2, MIMS1, MIPEP, MIPOL1, MKKS, MKNK1, MKNK2, MKRN2OS, MMEL1, MMP11, MMP2, MMRN1, MMUT, MOB1B, MOCS2, MORN3, MOSPD1, MPC1L, MPC2, MPPED1, MPPED2, MPST, MRM2, MRPL12, MRPL15, MRPL18, MRPL19, MRPL22, MRPL32, MRPL34, MRPL37, MRPL39, MRPL41, MRPL50, MRPL57, MRPL58, MRPS12, MRPS22, MRPS24, MRPS26, MRPS27, MRPS28, MRPS35, MRPS9, MRS2, MSRA, MSRB3, MSS51, MSTN, MT-ATP6, MT-ATP8, MT-CO1, MT-CO2, MT-CO3, MT-CYB, MT-ND1, MT-ND2, MT-ND3, MT-ND4, MT-ND4L, MT-ND5, MT-ND6, MTARC1, MTCH1, MTERF2, MTFP1, MTFR1L, MTG1, MTG2, MTHFD2L, MTSS2, MTURN, MTUS1, MTX2, MTX3, MXRA8, MYADML2, MYBPC3, MYCN, MYCT1, MYH10, MYH11, MYH15, MYH7B, MYL10, MYL2, MYL3, MYL9, MYLK3, MYLK4, MYO18A, MYO18B, MYO1A, MYO1B, MYO6, MYO7A, MYOC, MYOCD, MYOM1, MYOM2, MYOT, MYOZ2, MYPN, NAA20, NAALAD2, NALF2, NAV2, NAXE, NBEA, NBL1, NCALD, NCAM1, NCAM2, NCKAP1, NDFIP1, NDP, NDRG4, NDUFA1, NDUFA10, NDUFA12, NDUFA13, NDUFA2, NDUFA5, NDUFA6, NDUFA8, NDUFA9, NDUFAB1, NDUFB1, NDUFB10, NDUFB2, NDUFB3, NDUFB4, NDUFB5, NDUFB6, NDUFB7, NDUFB8, NDUFB9, NDUFC2, NDUFS1, NDUFS2, NDUFS3, NDUFS4, NDUFS5, NDUFS6, NDUFS7, NDUFS8, NDUFV2, NDUFV3, NEBL, NECAB1, NECAB3, NECTIN1, NECTIN3, NECTIN4, NEDD8, NEFH, NEFL, NEGR1, NEIL2, NEK1, NEK5, NEK7, NENF, NEO1, NEURL1B, NEURL2, NEXMIF, NEXN, NFIA, NFIB, NFS1, NFU1, NGEF, NGF, NGFR, NHERF2, NHLRC1, NHSL1, NID1, NIM1K, NINJ2, NIPSNAP2, NKAIN4, NKIRAS1, NKX2-5, NLGN1, NLGN3, NLGN4Y, NLN, NMNAT3, NMRK2, NNT, NOS1, NOS1AP, NOS3, NOVA1, NOX4, NPAS2, NPAS3, NPNT, NPR3, NPTX2, NPY2R, NPY4R, NR0B1, NR1D2, NR3C2, NRARP, NRBP2, NREP, NRGN, NRN1, NRTN, NRXN1, NSMCE2, NT5C1A, NT5C3A, NTF3, NTMT2, NTN1, NTN4, NTNG1, NTPCR, NTRK2, NUDT13, NUDT19, NUDT2, NUDT7, NWD2, NXNL2, OARD1, OAT, OAZ2, OBSL1, OCIAD1, OCLN, ODF1, OGN, OLFM1, OLFM3, OLFML2A, ONECUT3, OPA3, ORAI1, ORMDL1, ORMDL3, OSBP2, OSBPL10, OSBPL5, OSBPL6, OSR2, OST4, OXCT1, P2RX6, P3H3, PABPC4, PACC1, PACRG, PACRGL, PACSIN3, PAG1, PAIP2B, PAK5, PALM, PALMD, PALS1, PANK1, PAQR9, PARD6G, PARVA, PATZ1, PAX3, PAX9, PCBP4, PCCA, PCCB, PCDH1, PCDH12, PCDH18, PCDH7, PCDHAC1, PCGF2, PCMT1, PCMTD2, PCNX4, PCOLCE, PCSK4, PCSK9, PCTP, PCYT1B, PDCD2, PDE1B, PDE1C, PDE3A, PDE5A, PDE6H, PDGFA, PDGFB, PDGFC, PDGFRL, PDHA2, PDHB, PDHX, PDK1, PDK2, PDK3, PDLIM1, PDLIM5, PDP1, PDPR, PDSS2, PDZD2, PDZRN3, PDZRN4, PEBP1, PEBP4, PEX5L, PFKFB2, PFKM, PGM1, PGM5, PGPEP1L, PHB1, PHB2, PHETA2, PHF21B, PHLDB1, PHLDB2, PHLPP1, PHOSPHO1, PHYH, PIGBOS1, PIGL, PIK3IP1, PINK1, PIP5K1B, PKD1, PKDCC, PKIA, PKIB, PKIG, PKN1, PKP2, PKP4, PLA1A, PLA2G4F, PLAAT1, PLAG1, PLAT, PLCB4, PLCD4, PLCE1, PLCL1, PLCXD2, PLCXD3, PLEKHA6, PLEKHA7, PLEKHG5, PLK2, PLN, PLP1, PLPBP, PLPP3, PLPP4, PLPPR1, PLPPR4, PLPPR5, PLXDC1, PLXDC2, PLXNA2, PLXNA4, PLXNB3, PLXND1, PM20D2, PMP22, PMPCA, PNOC, PNPLA7, PODXL, POGLUT2, POLDIP2, POLR2F, POLR2L, PON1, POPDC1, POPDC2, PPARA, PPARGC1A, PPDPF, PPFIA2, PPFIBP2, PPIF, PPIL6, PPIP5K2, PPM1E, PPM1K, PPM1L, PPP1R12B, PPP1R13B, PPP1R14C, PPP1R17, PPP1R1A, PPP1R3C, PPP1R9B, PPP2R5A, PPTC7, PRDM16, PRDM8, PRDX3, PREX2, PRICKLE1, PRIMA1, PRKAA2, PRKAG3, PRKAR1B, PRKAR2A, PRKN, PROCR, PROX1, PRRG1, PRSS12, PRSS23, PRUNE2, PRXL2A, PRXL2C, PTCD2, PTCHD1, PTDSS2, PTER, PTGES2, PTGR2, PTGR3, PTHLH, PTK2, PTN, PTPDC1, PTPN21, PTPN3, PTPRB, PTPRD, PTPRF, PTPRG, PTPRK, PTPRM, PTPRR, PTPRS, PTPRU, PTPRZ1, PXDC1, PXDN, PYCR3, PYGB, PYGO1, QPRT, QRSL1, RAB11FIP1, RAB12, RAB18, RAB19, RAB25, RAB26, RAB28, RAB3B, RAB40B, RAF1, RAG2, RAI14, RALGAPA1, RALGPS1, RALGPS2, RALY, RAMP2, RAMP3, RANBP3L, RAP1GAP, RAPGEF3, RAPGEF4, RAPGEF5, RARB, RARRES2, RASD2, RASGEF1B, RASGRF1, RASGRF2, RASL10B, RASL11B, RASL12, RASSF3, RASSF6, RASSF8, RASSF9, RBFOX2, RBIS, RBM24, RBM3, RBM38, RBM46, RBMS3, RBP1, RBPJL, RBPMS2, RD3L, RDH14, REEP1, RELN, REM1, REPS2, RERGL, RETREG1, RETSAT, RFESD, RFLNB, RGCC, RGMA, RGMB, RGN, RGS11, RGS3, RGS4, RGS5, RGS6, RGS7, RGS7BP, RGS9BP, RHAG, RHBDF1, RHCE, RHOBTB1, RHOJ, RHPN1, RILPL1, RIMBP2, RIPOR1, RMDN1, RMDN2, RND2, RNF122, RNF152, RNF180, RNF207, RNLS, ROGDI, ROM1, ROR1, ROR2, ROS1, RPGR, RPL3L, RRAD, RRM2B, RSPO1, RSRP1, RTKN, RTN4IP1, RTN4R, RUNX1T1, RUSC2, RWDD3, RXFP1, RXYLT1, RYR2, S100A1, S1PR3, SACK1B, SAMM50, SAR1B, SARDH, SBDS, SBK1, SBSPON, SCD5, SCG3, SCN3B, SCN4B, SCN5A, SCOC, SCRG1, SCRN1, SCRN2, SCRN3, SDC3, SDHA, SDHAF4, SDHB, SDHC, SDHD, SDK1, SDR42E2, SELENBP1, SELENOW, SEMA3B, SEMA3C, SEMA3D, SEMA3G, SEMA4B, SEMA5A, SEMA5B, SEMA6A, SEMA6C, SEMA6D, SERF2, SERINC2, SERPINB11, SERTAD4, SESN2, SESTD1, SETBP1, SEZ6L, SFRP1, SGCA, SGCB, SGCD, SGCG, SH3BP4, SH3BP5, SH3GL2, SH3PXD2A, SH3RF3, SH3TC1, SH3YL1, SHANK2, SHE, SHISA4, SHISA9, SHROOM2, SHROOM3, SIAH1, SIRT5, SIX4, SLC12A2, SLC12A5, SLC16A1, SLC16A2, SLC16A7, SLC18B1, SLC19A2, SLC1A1, SLC20A2, SLC22A16, SLC22A4, SLC25A11, SLC25A12, SLC25A19, SLC25A20, SLC25A21, SLC25A3, SLC25A30, SLC25A34, SLC25A4, SLC25A42, SLC25A5, SLC27A6, SLC2A1, SLC2A12, SLC35F1, SLC37A4, SLC38A3, SLC38A4, SLC41A3, SLC44A3, SLC44A5, SLC46A3, SLC47A2, SLC4A1, SLC4A11, SLC4A3, SLC5A6, SLC6A1, SLC6A17, SLC6A2, SLC6A4, SLC8A1, SLC8A3, SLIT2, SLIT3, SLITRK2, SLITRK3, SLN, SMAD6, SMAD9, SMCO4, SMDT1, SMIM12, SMIM20, SMIM5, SMIM8, SMO, SMPX, SMTN, SMTNL2, SMUG1, SMYD1, SMYD2, SNAI1, SNAP25, SNCA, SNCAIP, SNED1, SNTA1, SNX3, SOBP, SOCS5, SOD2, SORBS1, SORBS2, SORCS1, SORD, SORT1, SOX10, SOX13, SOX17, SOX18, SOX4, SOX6, SOX8, SPARC, SPATA18, SPATA4, SPATS2L, SPDYA, SPG7, SPINK5, SPNS2, SPOCK1, SPON2, SPRY1, SPRY2, SPRY3, SPRY4, SPRYD7, SPSB4, SPTAN1, SRCIN1, SRD5A2, SRL, SRPX, SRPX2, SRSF5, SS18L1, SS18L2, SSBP2, SSPN, ST3GAL3, ST3GAL5, ST3GAL6, ST6GAL2, ST6GALNAC1, ST7, ST8SIA2, ST8SIA6, STARD13, STAU2, STC2, STK32A, STK32C, STMN3, STON1, STOX2, STRIP2, STS, STX1A, STXBP4, STYK1, STYX, STYXL2, SUCLA2, SUCLG1, SUGCT, SUSD4, SV2B, SVEP1, SVIL, SVIP, SYCE3, SYDE2, SYNDIG1L, SYNE2, SYNM, SYNPO2, SYP, SYT1, SYT17, SYT6, SYTL4, TAC1, TADA2A, TAFA2, TAFA5, TAGLN, TAL1, TANC1, TANC2, TANGO2, TAX1BP3, TBC1D13, TBC1D19, TBC1D32, TBC1D4, TBC1D8, TBX15, TBX2, TBX20, TBX3, TBX5, TC2N, TCAIM, TCEA3, TCF15, TCF21, TCF24, TCF7L2, TCIM, TCTN1, TDO2, TDRD9, TDRP, TEAD1, TEAD4, TECRL, TEDC1, TEF, TEK, TEKT1, TENM2, TENM4, TENT5B, TERF2IP, TFB2M, TFPI, TFPI2, TH, THAP5, THBS2, THBS4, THEM4, THNSL2, THRA, THSD1, THSD7B, TIE1, TIGD5, TIMM10, TIMM17B, TIMM21, TIMM44, TIMM8A, TIMMDC1, TINAG, TJP1, TLCD4, TLE5, TLL1, TLN2, TLR5, TM4SF18, TM6SF1, TMEFF2, TMEM100, TMEM116, TMEM117, TMEM121, TMEM132C, TMEM132E, TMEM163, TMEM178B, TMEM200A, TMEM200B, TMEM204, TMEM237, TMEM242, TMEM26, TMEM35B, TMEM37, TMEM38A, TMEM47, TMEM65, TMEM82, TMEM86A, TMOD1, TMOD2, TMT1A, TNNC1, TNNI3K, TNNT2, TNS1, TOB1, TOMM20, TOMM6, TOMM7, TPBG, TPGS1, TPM4, TPPP, TPPP3, TPRA1, TPT1, TRABD2B, TRAK1, TRAK2, TRAP1, TRAPPC3L, TRIL, TRIM2, TRIM23, TRIM54, TRIM55, TRIM63, TRIT1, TRMT13, TRMU, TRNAU1AP, TRPC7, TSC22D1, TSHZ3, TSNARE1, TSPAN12, TSPAN18, TSPO2, TST, TTC29, TTPA, TUBAL3, TUBB1, TULP4, TUSC3, TWF1, TWIST2, TXLNB, TXN2, TXNRD2, TXNRD3, UBE2B, UBE2E3, UCHL1, ULK1, UNC45B, UNC5A, UNC5B, UPK1B, UPK3A, UQCC5, UQCR10, UQCR11, UQCRB, UQCRC1, UQCRC2, UQCRFS1, UQCRHL, UQCRQ, USP13, USP2, USP28, USP46, USP54, USP6NL, UTS2R, VAT1L, VDAC2, VEGFA, VEGFC, VILL, VIPR1, VIT, VOPP1, VSTM2L, VSTM4, VWA8, WASL, WDR17, WDR31, WDR90, WDSUB1, WFS1, WHRN, WIPF3, WLS, WNK2, WNT2, WNT5A, WNT5B, WNT9A, WT1, WWC1, WWC2, WWC3, WWP1, XPNPEP3, YAP1, ZBTB47, ZBTB7C, ZBTB8A, ZC2HC1A, ZDHHC12, ZDHHC2, ZDHHC23, ZFPM1, ZFPM2, ZMAT4, ZMIZ1, ZMYND11, ZNF106, ZNF385C, ZNF423, ZNF462, ZNF521, ZNF536, ZNF608, ZNF618, ZNF703, ZRANB1

Column: 13567_2025_1618_MOESM8_ESM.xlsx-Sheet_1-Unnamed_1
Genes (41): ALDH6A1, ALPK2, APOBEC2, ASB12, ASS1, BCHE, CD44, CD48, CLEC3B, COL14A1, COTL1, CSF3R, CYBB, DHRS7C, EEF1A2, EOMES, FLVCR2, HMCN1, HSPB3, IL2RG, LDB3, MGARP, MYBPC3, MYL2, MYL3, MYO1F, MYOZ2, NCAM1, NCKAP1L, NREP, PDGFC, PLN, PYGB, RGS5, SLC16A7, SLC25A4, SLC2A6, SMTN, TMOD1, TNNC1, TNNI3K

Column: 13567_2025_1618_MOESM10_ESM.xlsx-Immune-related_genes-Unnamed_1
Genes (601): ABCB10, ABCB9, ABI1, ACAD8, ACKR3, ACOD1, ACTB, ACTG1, ACTR2, ACTR3, ACVR2B, ADA, ADAM8, ADAR, ADCY7, ADORA2B, AICDA, AKT3, ALAS1, ALPK1, ALYREF, ANKRD17, ANO6, ANTXR1, ANXA2, APAF1, APBB1IP, APOA1, APPL2, ARF6, ARHGEF12, ARHGEF26, ARID5A, ARPC1B, ARPC2, ARPC3, ARPC4, ARPC5, ATAD5, ATR, B2M, BAK1, BAMBI, BANK1, BATF3, BCAR1, BCL10, BCL11B, BCR, BLK, BMI1, BMP4, BMP5, BMP6, BMP7, BMPR1A, BMPR1B, BNIP3, BRAF, BSG, BST1, BTK, BTN1A1, C1QA, C1QB, C1R, C1S, C3, C3AR1, C4A, C7, CACNB3, CACNB4, CADM3, CALML4, CAMK4, CARD11, CARD9, CASP3, CASP8, CASP9, CASR, CAT, CAV1, CBLB, CCL19, CCL20, CCL4, CCL5, CCND1, CCND3, CCR2, CCR5, CCR6, CCR8, CD14, CD180, CD1B, CD1C, CD226, CD247, CD28, CD34, CD36, CD38, CD3D, CD3E, CD4, CD40, CD44, CD48, CD5, CD7, CD79B, CD80, CD86, CD8A, CDH1, CDH15, CDH2, CDH4, CDH5, CDK2, CDKN1A, CDKN2B, CEBPB, CEBPD, CFD, CGAS, CH25H, CHGA, CHST2, CITED2, CLCF1, CMKLR1, CMTM3, CNTN1, CNTN2, CNTNAP1, COLEC11, CRTAM, CSF1, CSF2RA, CSF3, CSF3R, CSK, CST7, CTLA4, CTNNB1, CTSB, CTSC, CTSH, CTSS, CTSV, CX3CR1, CXCL13, CXCL14, CXCR1, CXCR5, CYBA, CYBB, CYBC1, CYCS, CYFIP2, CYRIB, CYTH1, CYTH3, CYTH4, DAPK1, DCLRE1C, DCN, DCTN3, DENND1B, DHX58, DOCK2, DOCK8, DRD2, DUSP10, DYNLL2, DYNLT1, DYNLT3, DYSF, EDA, EFNB2, EGFR, EGR1, EGR3, ELF1, ELMO1, EMP2, ENTPD7, EOMES, EPYC, ERAP1, EXO1, F3, F7, FADD, FANCA, FAS, FASLG, FBN1, FCER1G, FES, FGL1, FHOD1, FLNB, FLVCR1, FMOD, FN1, FOS, FOXG1, FOXO6, FST, FTH1, FYB1, FYN, FZD4, FZD7, GADD45A, GADD45G, GATA3, GCH1, GCNT1, GCNT4, GDF6, GFI1, GFRA2, GFRA4, GHR, GNLY, GPER1, GPR137B, GPR18, GPR183, GRAMD4, GRB2, GREM1, GRN, GSN, HCK, HELLS, HES1, HEXB, HHLA2, HLA-DMA, HLX, HMGB2, HOMER2, HSP90AB1, ICOS, ID1, ID2, ID3, ID4, IFIH1, IFNAR1, IFNG, IFNGR2, IGF2, IGSF1, IKBKE, IKZF1, IL10, IL10RA, IL10RB, IL11RA, IL13RA1, IL16, IL17REL, IL18, IL18R1, IL18RAP, IL1B, IL1R2, IL1RAP, IL20RA, IL21, IL21R, IL22RA2, IL2RA, IL2RB, IL2RG, IL33R, IL6, IL6R, IL7R, INPP5D, INPPL1, IRAK1BP1, IRAK2, IRAK4, IRF1, IRF4, IRF5, IRF6, IRF7, IRF8, IRF9, ISG20, ITGA4, ITGA7, ITGA8, ITGA9, ITGAV, ITGB2, ITGB6, ITGB7, ITPR2, JAG1, JAK1, JAM2, JAM3, KIF5C, KIT, KLF2, KLHL6, KPNA2, KYNU, LAMP1, LCK, LCP1, LCP2, LDB1, LGALS3, LGR4, LIG4, LPXN, LRP8, LTBP1, LY96, LYN, MAFB, MAP1LC3A, MAP1LC3C, MAP3K1, MAP3K8, MAPK11, MAPK13, MAPK14, MAPK8, MAPKAPK3, MASP1, MAVS, MB, MEIS1, MFN1, MFN2, MFNG, MID2, MILR1, MLKL, MMP9, MSH2, MTUS1, MYB, MYC, MYD88, MYH9, MYL10, MYL2, MYL9, MYO6, NBL1, NBN, NCAM1, NCAM2, NCKAP1, NCKAP1L, NDFIP1, NECTIN1, NECTIN3, NEGR1, NEK7, NEO1, NFASC, NFATC2, NFATC3, NFKB1, NFKB2, NFKBIA, NFKBIZ, NHEJ1, NINJ1, NLGN1, NLGN3, NLRC3, NLRC5, NMI, NOD1, NOS2, NOTCH2, NRROS, NRXN1, NTN1, NTNG1, OCLN, ORAI1, OTUD4, P2RX7, PAG1, PAK1, PANX1, PARP3, PARP9, PATZ1, PCK2, PHB1, PHB2, PHLPP1, PIGR, PIK3AP1, PIK3CB, PIK3CD, PIK3CG, PLCB4, PLCG1, PLCG2, PLEKHM1, PLK1, PLK2, PLK3, PLSCR1, PODXL, POLQ, POLR2F, POLR2L, POLR3A, PRDX1, PRKAA2, PRKAG3, PRKCA, PRKCB, PRKCD, PSTPIP1, PTAFR, PTGER4, PTGS2, PTK2, PTK2B, PTPN22, PTPN6, PTPRC, PTPRD, PTPRF, PTPRJ, PTPRM, PTPRS, PTX3, RAB17, RAB20, RAB7B, RAC2, RAF1, RAG2, RARRES2, RASGRP1, RASSF2, RBL1, RBPJ, REL, RFTN1, RGCC, RGMA, RGMB, RHOG, RHOH, RHOJ, RIF1, RIPK1, RIPK2, RNASEL, RNF19B, RORA, RPS6KA3, RUNX1, S100A12, S1PR4, SAMHD1, SAMSN1, SASH3, SATB1, SBNO2, SDC1, SDC3, SDC4, SDHAF4, SGK3, SH2D1A, SH2D1B, SH2D6, SKAP1, SLA, SLC11A1, SLC12A2, SLC15A4, SLC25A38, SLC25A4, SLC25A5, SLC39A10, SLC7A11, SLITRK2, SMAD6, SMAD9, SMUG1, SNCA, SOCS1, SOCS3, SOCS5, SOD2, SPI1, SPNS2, SPON2, SPP1, SRC, SRSF5, STAT1, STAT2, STAT3, STING1, STK10, STK4, STXBP4, STYK1, SUCNR1, SUSD4, SYK, TAPBP, TAPBPL, TASL, TBX21, TCF21, TCF7, TCF7L2, TCIM, TCIRG1, TERT, TF, TGFB1, THEMIS2, THY1, TICAM1, TIFA, TKFC, TLR4, TLR5, TLR7, TMEM229B, TNFAIP3, TNFRSF11A, TNFRSF13B, TNFRSF1B, TNFRSF21, TNFRSF8, TNFSF11, TNFSF13B, TNFSF8, TNIP1, TNIP2, TNIP3, TOX, TRADD, TRAF2, TRAF3, TRAF5, TRAFD1, TRAT1, TRIB1, TRIL, TRIM14, TRIM35, TRIM55, TTLL1, TUBA1C, TUBAL3, TUBB, TUBB1, TUBB3, TXN, TXN2, TYK2, UBASH3A, UBASH3B, UNC13D, UNC93B1, VAV3, VCAN, VDAC2, VEGFA, VEGFC, VIM, VSIG4, VTN, WASL, WNT5A, ZAP70, ZC3H12A, ZFPM1, ZP4, ZPBP2, ZYX
